Gene lists read by software from the paper's tables and supplementary files (Rummagene). Names were converted to human gene symbols, whatever the organism studied; row order is not kept.

Genes (744): A2M, ABI3BP, ACAA2, ACADVL, ACAT1, ACO2, ACOT9, ACSL4, ACTA2, ACTB, ACTBL2, ACTG2, ACTN1, ACTN4, ADA, ADAMTS4, ADAMTSL1, ADAR, ADH1B, AFM, AFP, AGR2, AHNAK, AKR7A3, ALB, ALCAM, ALDH18A1, ALDH1B1, ALDH3A2, ALDOA, ALOX5AP, ALPL, AMBP, ANGPTL2, ANP32A, ANP32B, ANXA1, ANXA2, ANXA4, ANXA5, ANXA7, AOC3, AP2A1, AP2B1, APCS, APOA1, APOA4, APOD, APOE, APOH, APRT, AQP1, ARCN1, ARF3, ARF4, ASPN, ATP13A1, ATP1A1, ATP1B1, ATP1B3, ATP2A2, ATP2B4, ATP4A, ATP5F1A, ATP5F1B, ATP5F1C, ATP5MG, ATP5MJ, ATP5MK, ATP5PB, ATP6V0D1, AZU1, B2M, BASP1, BGN, BMPER, BST2, BZW1, C17orf58, C1QA, C1QB, C1QC, C3, C4BPA, C5, C6, C7, C8A, C8B, C8G, C9, CA2, CA4, CA9, CAD, CALD1, CALML5, CAMK2A, CAMK2D, CANX, CAP1, CAPN1, CAPZB, CAV1, CCL19, CCL21, CCN5, CCT3, CCT4, CCT6A, CD151, CD276, CD36, CD40, CD44, CD47, CD53, CD55, CD59, CD63, CD74, CD81, CD9, CDC42, CDH1, CEACAM1, CEACAM5, CEACAM7, CEACAM8, CFH, CFHR5, CFL1, CHST14, CILP, CIRBP, CKB, CLCA1, CLIC1, CLTC, CLU, CMA1, CNBP, CNN1, CNP, COL10A1, COL11A1, COL12A1, COL14A1, COL15A1, COL18A1, COL1A1, COL1A2, COL21A1, COL28A1, COL3A1, COL4A1, COL4A2, COL4A3, COL4A5, COL4A6, COL5A1, COL5A2, COL6A1, COL6A2, COL6A3, COL6A5, COL7A1, COL8A1, COPA, COPB2, COPG1, CORO7, COX4I1, COX5A, COX5B, COX6C, COX7A2, COXFA4, CP, CPA3, CPB2, CPS1, CPT1A, CRLF1, CRYAB, CSRP1, CTNNA1, CTSB, CTSG, CXADR, CXCL12, CXCL13, CYB5B, CYB5R1, CYB5R3, CYBB, CYFIP1, DAD1, DARS1, DCD, DCN, DCXR, DDOST, DDX17, DDX21, DDX27, DDX39B, DDX3X, DDX5, DDX6, DES, DHX9, DMBT1, DNAJB9, DNASE1L3, DPP4, DPT, DPYSL2, DPYSL3, DSP, DSTN, DYNC1H1, ECHS1, EEF1A1, EEF2, EFEMP1, EFEMP2, EHD2, EIF3E, EIF4A1, EIF4A3, ELANE, ELN, ELOVL1, EMILIN1, EMILIN2, EMILIN3, EMP1, ENO1, ENPP6, EPCAM, EPPK1, EPX, ERMP1, F11R, F13A1, F9, FAM120A, FAP, FASN, FBL, FBLN1, FBLN2, FBLN5, FBN1, FBN2, FCGBP, FERMT2, FERMT3, FGA, FGB, FGF2, FGG, FHL1, FHL2, FHL3, FLNA, FLNC, FN1, FOLR2, FUBP1, GAPDH, GDPD3, GFPT1, GHITM, GKN2, GNAI2, GNG12, GNPNAT1, GPA33, GPX4, GREM1, GREM2, GSR, GZMA, GZMK, H1-0, H1-3, H2AC21, HADHA, HAPLN1, HBB, HDLBP, HID1, HIGD1A, HLA-A, HLA-B, HLA-DPA1, HLA-DPB1, HLA-DQB1, HLA-DRA, HLA-DRB3, HLA-DRB4, HLA-DRB5, HLA-F, HM13, HMGCS2, HNRNPA0, HNRNPA1L2, HNRNPA2B1, HNRNPC, HNRNPD, HNRNPF, HNRNPK, HNRNPM, HNRNPU, HP, HPX, HSD17B10, HSD17B11, HSD17B12, HSP90AA1, HSP90AB1, HSP90B1, HSPA5, HSPB1, HSPB6, HSPD1, HSPG2, HTRA1, IARS2, IDH2, IER3IP1, IFIT3, IGFBP7, IGLL5, IL17REL, ILK, IQGAP1, ITGA1, ITGA2, ITGA3, ITGA5, ITGA6, ITGA7, ITGAV, ITGB1, ITGB2, ITGB3, ITGB5, ITIH1, ITIH2, KANK2, KDELR2, KHSRP, KRAS, KRT1, KRT10, KRT13, KRT14, KRT16, KRT18, KRT19, KRT2, KRT5, KRT6A, KRT77, KRT8, KRT9, LAMA2, LAMA3, LAMA4, LAMA5, LAMB1, LAMB2, LAMB3, LAMC1, LAMC2, LAMP1, LANCL1, LASP1, LBR, LCN2, LDB3, LDHA, LFNG, LGALS1, LGALS3, LGALS3BP, LGALS4, LGALS9, LGI4, LMAN1, LMAN2, LMNA, LMOD1, LOC102724197, LOX, LOXL1, LPCAT3, LPP, LRPPRC, LRRC59, LTBP1, LTBP2, LTBP3, LTBP4, LTF, LUM, LYZ, MAL2, MAOA, MAOB, MAP4, MAPRE1, MATN2, MBOAT7, MCAM, MDH2, MFAP2, MFAP4, MFAP5, MFGE8, MGAT1, MGST1, MGST2, MGST3, MIF, MLEC, MMP12, MMP23B, MMP28, MOGS, MPO, MT-ATP6, MT-CO1, MT-CO2, MT-CYB, MT-ND4, MTCH2, MTHFD1, MUC1, MUC2, MUC5AC, MUC6, MX1, MYADM, MYH11, MYH9, MYL6, MYLK, MYO1C, MYO1D, NAMPT, NCAM1, NCF2, NDUFA11, NDUFB4, NID1, NID2, NME3, NNT, NOC2L, NPM1, NPM3, NPNT, NPTN, NUCLEOLIN, NUMA1, NUP188, NUP205, OAS1, OAS2, OAS3, OCIAD1, OCIAD2, OGDH, OGN, OLFM4, OLFML1, OLFML3, OSTC, PABPC1, PALLD, PARP14, PARVA, PCBP1, PCBP2, PDCD6IP, PDGFB, PDLIM3, PDLIM4, PDLIM5, PDLIM7, PFKL, PFN1, PGM5, PHB1, PHB2, PIGR, PKM, PLA2G2A, PLBD1, PLEC, PLG, PLIN4, PLP2, PLSCR1, POSTN, PPIA, PPIB, PPP1CB, PPP1R12C, PRDX1, PRDX4, PRDX6, PRELP, PRF1, PRG2, PRG3, PRG4, PRKDC, PRPF8, PRSS23, PRTN3, PSAP, PSCA, PSMD6, PTBP1, PTGES3, PTMA, PTPN6, PTPRJ, PXDN, RAB10, RAB14, RAB1A, RAB3D, RAB5C, RAC1, RAC2, RAN, RAP1B, RBMX, REG4, RER1, RFT1, RHOC, RHOG, RNASE3, RNASE4, RNF213, RO60, RPL10, RPL11, RPL12, RPL13, RPL13A, RPL14, RPL15, RPL18, RPL18A, RPL22, RPL23, RPL24, RPL27A, RPL3, RPL30, RPL35A, RPL4, RPL5, RPL6, RPL7, RPL7A, RPL8, RPL9, RPN1, RPN2, RPS11, RPS12, RPS15A, RPS16, RPS2, RPS20, RPS3, RPS3A, RPS4X, RPS5, RPS6, RPS8, RPS9, RRAS, S100A11, S100A6, S100A8, S100A9, SAMHD1, SAMM50, SCAMP4, SCARB2, SDHA, SDHB, SEC22B, SEC23A, SEC23B, SEC31A, SEC61A1, SEC62, SEMA3B, SEMA3G, SEPTIN7, SERPINA1, SERPINA3, SERPINB1, SERPIND1, SERPINE2, SERPINH1, SF3B1, SFPQ, SHROOM3, SI, SIRPB1, SLC25A1, SLC25A11, SLC25A3, SLC25A4, SLC25A5, SLC25A6, SLC27A3, SLC35B2, SLC44A2, SLC4A1, SLC75A1, SLMAP, SLPI, SMTN, SNAP23, SORBS1, SORBS2, SORD, SPCS3, SPTBN1, SRPX, SRSF1, SSBP1, SSPN, SSR4, STAT1, STAT2, STAT3, STK4, STOM, STT3A, STX4, SUPT5H, SURF4, SUSD2, SYNGR2, SYNM, SYNPO2, SYPL1, TAGLN, TAGLN2, TAP2, TECR, TES, TF, TFF1, TFF2, TFG, TFRC, TGFB1I1, TGFBI, TGM2, THBS1, THBS4, THEM6, THSD4, THY1, TIA1, TIMP3, TINAGL1, TLN1, TM9SF2, TM9SF3, TM9SF4, TMBIM1, TMED4, TMEM147, TMEM14C, TMEM205, TMEM33, TMEM43, TMEM50A, TMT1A, TNC, TNFAIP2, TNS1, TNXB, TOMM40, TPM1, TPM2, TPM4, TRIM25, TRPV2, TSFM, TSPAN8, TSPO, TTR, TUBA1A, TUBA1C, TUBA4A, TUBB, TUBB4B, TUBB6, TUFM, TXN, TXNDC5, UBA52, UBE2D3, UQCRC1, USP9X, VCAN, VCL, VCP, VDAC1, VDAC2, VDAC3, VEGFB, VIM, VKORC1, VPS35, VTN, VWA1, VWF, WDR1, WNT2B, XPNPEP2, YKT6, YWHAQ, YWHAZ, ZG16, ZMPSTE24, ZYX
Column: DataSheet1.XLSX-Proteomics_dataset-Unnamed_4
Caption: Click here for additional data file

Genes (28): ADAMTSL1, AMBP, COL1A2, COL28A1, COL4A5, COL4A6, COL6A3, COL6A5, CXCL12, DCN, EMILIN1, FBN2, FGB, HSPG2, LAMA4, LAMA5, LAMB3, LAMC1, LOX, LTBP1, LTBP2, LUM, NID1, OGN, S100A6, SLPI, VCAN, WNT2B
Column: fmolb-09-818552.nxml--Gene_symbol
Caption: on the established matrisome lists and determined differentially expressed proteins among the three tissues (**Table 1**)  Differentially expressed proteins among tumor, normal distant and normal adjacent tissuesLTBP2LAMB3LTBP1ADAMTSL1LOXFBN2LAMA5DCNAMBPCOL28A1NID1SLPIWNT2BOGNCOL4A6COL4A5S100A6COL1A2HSPG2COL6A3LAMC1LUMCXCL12COL6A5FGBEMILIN1VCANLAMA4

Paper: PMC8942767
